Paper: PMC10047329
Source: Rummagene, which extracts columns of genes from supplementary tables. Genes are given as human symbols even where the study used another organism, and not in the table's order.

Column: cells-12-00843.nxml--Gal-1_Mean
Caption: mean expression, while OLIG2, SOX2, Ki-67, and SOX11 negatively correlated with mean Gal-1 levels (**Table 4**)  Correlation between Gal-1 mean H-score expression and markers related to molecular subtypesSHC1PD-L1PAX2MEOX2YKL-40TCIRG1YWHAGOLIG2SOX2Ki-67SOX11
Genes (10): PAX2 CD274 SOX2 TCIRG1 YWHAG MEOX2 OLIG2 SHC1 SOX11 CHI3L1
